Paper: PMC6584772
Source: Rummagene, which extracts columns of genes from supplementary tables. Genes are given as human symbols even where the study used another organism, and not in the table's order.

Column: main.nxml--Code_of_genotypes
Caption: Six genotypes (**Table 1**)  Descriptions of parental germplasmG1G2G3G4G5G6
Genes (5): C6orf47, CLIC1, BAG6, GPANK1, PRB3
